Paper: PMC6503437
Gene lists read by software from the paper's tables and supplementary files (Rummagene). Names were converted to human gene symbols, whatever the organism studied; row order is not kept.

Column: 12859_2019_Article_2829.nxml--Unnamed_0
Caption: biologically relevant genes, we compare our results in all three ovarian cancer studies (Table **2**)  “Disruptive” disease genes in high-grade ovarian cancer consistently found by GeneSurrounderGeneADRB3AURKACDC45CDC7DBF4IL7ITGAMMCM2MCM3MCM4MCM5MCM6ORC4ORC6TTK
Genes (15): MCM3, MCM2, CDC7, DBF4, MCM4, ITGAM, MCM6, TTK, IL7, CDC45, ORC4, ADRB3, MCM5, AURKA, ORC6
